Paper: PMC12120753
Gene lists read by software from the paper's tables and supplementary files (Rummagene). Names were converted to human gene symbols, whatever the organism studied; row order is not kept.

Column: ADVS-12-2413116-s005.pdf-2-S23
Genes (8): FAU, HTR1E, RPS24, RPS25, RPS26, RPS27, RPS28, RPS29
